Gene lists read by software from the paper's tables and supplementary files (Rummagene). Names were converted to human gene symbols, whatever the organism studied; row order is not kept.

Genes (9): ABCF3 EOMES FAM216B KRR1 KRT10 MGP PTGR1 RESF1 TBX2
Column: Table_1.docx-0-Gene
Caption: WES was performed at Blueprint Genetics (Espoo, Finland) according to their standard protocol (blueprintgenetics.com; **Supplementary Material**)  Click here for additional data file

Paper: PMC8927981
